Paper: PMC9377018 (part 1 of 3)
Source: Rummagene, which extracts columns of genes from supplementary tables. Genes are given as human symbols even where the study used another organism, and not in the table's order.

Column: Table_2.xlsx-Sheet1-Name
Caption: we characterized the cellular compartment in the alveolar space using multi-color flow cytometry (MCFC) (**Table S2**)  Click here for additional data file
Genes (13): CD19, KIT, PTGDR2, IL7R, NCAM1, CD33, PTPRC, CEACAM8, CD4, CD14, CD8A, IL3RA, ENPP3

Column: Table_6.xlsx-marker-genes_10x-SeqWell-comp-genes
Caption: clusters. Clusters were additionally assigned to cell-types based on marker gene expression (according to **Table S6**)  Click here for additional data file
Genes (156): SLPI, PF4, S100P, IFIT2, IL7R, MS4A1, SYNE2, TFF3, CFP, CAVIN2, G0S2, APOBEC3A, LTB, GZMA, ACRBP, SOD2, HEMGN, SMC4, MARCO, CENPF, TCL1A, PTGS2, TUBB1, JCHAIN, CDK1, FCN1, IL1R2, CPVL, SPARC, HLA-DRB1, MCEMP1, CENPU, LRRIQ1, OLR1, GNG11, CMTM5, GPD1, ASPM, NRGN, BPIFB1, LGALS3, LGALS2, AGR2, HMMR, SAT1, TFRC, MSR1, RAB27B, MARCKS, GZMH, ANLN, CTSB, BASP1, TSPAN1, THBS1, SERPINB3, CD79A, C1QC, C1QA, H1-5, TSC22D1, NEXN, DNAH12, IL32, KLRB1, RGS18, TOP2A, SCGB1A1, GNLY, MEF2C, CFAP43, HOPX, FN1, PPBP, PROK2, H1-3, IGF1, BIRC3, FABP4, CENPE, FBP1, MXD1, HOATZ, GPNMB, AKAP19, HMGB2, NKG7, BPIFA1, KLRD1, HCAR3, MKI67, STEAP4, GP9, IGLL5, HBB, SCGB3A1, CCL5, CD2, HBA2, CYP1B1, CST7, CD36, H2AC6, FFAR2, MSMB, CP, S100A8, FGFBP2, BANK1, DNAH5, CLEC1B, APOC1, TMEM176B, CALHM6, GZMB, STMN1, PIGR, IL1B, TNFAIP6, PRC1, MRC1, CLU, HLA-DRA, FGL2, ALDH2, GLDN, SCD, WARS1, VCAN, GSTA1, HBA1, S100A9, AGR3, FOS, C1QB, ITIH5, RPL41, FOLR3, HP, S100A12, H4C3, PCOLCE2, CPE, CAPS, CSTA, NUSAP1, KIF11, CXCL8, TPX2, PRF1, CD79B, FAM111B, IRF8, IGFBP2, APOE, LYZ

Column: Table_6.xlsx-marker-genes_BALF-genes
Caption: clusters. Clusters were additionally assigned to cell-types based on marker gene expression (according to **Table S6**)  Click here for additional data file
Genes (267): PLEK, GNLY, SLC38A1, S100A8, CXCL10, GZMA, CD2, GAPT, H1-4, RAB27B, CD74, TYROBP, GRN, BPIFA1, DPP4, FCGRT, MAFB, GZMB, S100A9, COXFA4L3, TNFAIP6, C12orf75, CAVIN1, CD84, SGMS2, NINJ1, SYNE1, NUSAP1, TNIP3, IL1RN, GBP5, CCL2, AGR2, PKIB, H2AC14, HLA-DPB1, PRC1, GBP1, TNFSF13B, KNL1, FCER1A, EMB, SPP1, WBP4, CCL17, F13A1, WARS1, H4C3, FBP1, CD69, TCEAL3, VSTM1, LPL, CXCR2, CST3, PPBP, HNMT, LTC4S, ALDH2, FCGR3A, MYOF, AHI1, KIF16B, DUSP6, LIPA, CD96, CD3G, IFIT2, RARRES1, CPA3, SERPING1, SGK1, PSAP, SCD, SAMSN1, CTSC, CSTA, MCEMP1, MARCO, DUSP1, TPSD1, KLRC1, GIMAP7, TNFSF10, HLA-DRA, GBP4, FMNL2, ITGA1, IFI27, SERPINB3, CLEC5A, CLEC4C, ALCAM, C1QA, C1QB, TRAF3IP3, SERPINF1, BPIFB1, ARHGEF28, HAUS2, CCDC18, MKI67, P2RY13, NPC2, CALHM6, HLA-DQB2, HLA-DPA1, GATA2, MSMB, NUPR1, H1-2, TIMP1, SYNE2, DRAM1, ANKRD36C, HLA-DQA1, PTPRE, LIMS1, PLA2G7, ACSM3, SOD2, HLA-DQB1, EGLN3, IRF8, TMEM154, LMNA, SLPI, VSIG4, BCL11A, ANKRD36, DST, EPSTI1, EMP1, CAPS, FABP4, GCHFR, MACC1, IFI44L, HPGD, FHAD1, MS4A4A, UACA, SQLE, IFITM2, IRF4, MARCKS, RGS13, TNFRSF10C, JCHAIN, IL33R, HOPX, SERPINA1, RETN, DNAH12, CXCL17, RGS1, SOX4, SCGB1A1, CD68, MAP1A, P2RY14, APOBEC3A, CLU, INHBA, SVIP, VWA5A, MS4A2, MSR1, CTSD, FGL2, SRGN, ASPM, KRT19, LGALS3, CP, KIT, THBS1, VAMP5, NTS, STK17A, CSTB, CORO1A, SLC25A37, ALOX5AP, CD14, HBA1, HDC, CENPF, FCN1, PIBF1, MS4A6A, HMMR, FOS, CD8A, HBA2, GSTA1, CD1E, CST7, HBEGF, STMN1, S100B, CHST9, CEP152, HSPB1, CDK1, WFDC2, GPR183, TCF4, H1-5, ACO1, FCGR3B, RGS18, SCGB3A1, TOP2A, MEF2C, PLBD1, LGMN, FPR2, HBB, CXCL11, LYZ, CCL4, CLC, ETS1, STEAP4, CPVL, RHEX, CEP290, CD3D, PRSS23, G0S2, CXCL8, CD1C, PIGR, H1-3, SLC18A2, SMC4, FN1, SELL, VCAN, RGS2, GOLM1, MNDA, TPX2, UPF3B, TREM1, HPGDS, PEA15, APOC1, CCL5, TSPAN8, H2AZ1, CTSB, MX1, HMGB2, TFF3, TPSB2, APOE, IL32, CALB2, PSTPIP2, COBLL1, C1QC, LTB, CXCL5, TPSAB1, CD24

Column: Table_6.xlsx-marker-genes_Blood-genes
Caption: clusters. Clusters were additionally assigned to cell-types based on marker gene expression (according to **Table S6**)  Click here for additional data file
Genes (225): CTSW, ANXA1, S100P, IFI6, RPS18, TCF7, CYSLTR2, HBM, RPS23, CTSS, LYZ, H2AC6, SWAP70, DAB2, NRGN, HOPX, AREG, CAMP, CLINT1, CPVL, BPI, PLIN2, RGS18, CD52, MYOF, FGFBP2, NKG7, HLA-DRB1, RPL10, CD79B, SAMD3, IRF8, AHSP, GZMH, HLA-DRA, CD79A, RPS3, CLU, CAVIN2, RPS13, RPS25, TCF4, PRF1, PPBP, RPL27A, PLAC8, EPN2, SDE2, MS4A1, HBA1, APOBEC3A, ANXA5, RPL10A, RPLP2, RPS19, RSAD2, RPL34, MZB1, RPL8, LYPD2, CSF1R, LIMS1, CSF3R, G0S2, FCN1, ITM2A, GNG11, MS4A6A, MPEG1, GPR183, CXCL8, S100A9, AIF1, TUBA1B, ARG1, P2RY14, EEF1B2, CLC, CPA3, APLP2, RPL4, APOBEC3B, KLRD1, HERC5, RPL15, NAP1L1, S100A8, GNLY, CRISP3, MMP8, S100A12, MNDA, MS4A3, CD3D, GRN, IFIT2, SYNE1, MARCKS, HBD, SLC45A4, CDKN1C, CD9, CD36, IFIT3, MS4A7, RPS29, TRAT1, BANK1, SNCA, LGALS3, S100A10, TMEM40, TCL1A, IL1RN, LTF, RPS20, ADAMTSL4, UTP11, RPL11, RPL36, IFITM3, GATA2, GBP1, RPL26, ATF1, F13A1, CD74, RPL35, RPL41, HBA2, PI3, GZMB, RPS14, CA1, FCGR3A, BUB1, PTMA, NKTR, GBP5, PSAP, GZMA, RPL3, LDHB, CCL5, PF4, RALGPS2, CALHM6, CST3, VCAN, PROK2, CYP1B1, ENAM, RPL13A, RGS10, SYNE2, TUBB1, MMP9, IL33R, HBB, BIRC3, CXCR2, MAF, EEF1A1, RPL28, LCN2, RPS21, ARHGAP18, CASP5, RPL39, RPL13, FCGR3B, CD8A, CLEC12A, KLRF1, CD3G, DEFA3, IL32, AP1S2, MS4A2, PRDM5, AKAP19, IFIT1, FCER1G, PLPP5, IRAK3, ZNF117, GAPT, RPS12, MX1, WARS1, RPS3A, RPL14, RUFY1, RPS27, RPL32, MME, CYBB, HLA-DPA1, RPLP0, C12orf75, PLBD1, CST7, ADGRG1, RGS1, RPS27A, HMGB2, LRRK2, CD14, MEF2C, UGCG, SPARC, RGS2, ANXA3, RPS6, ANXA2, RPS4X, TSC22D1, GNPTAB, RPL23, ALDH2, TCN1, CD2, JCHAIN, IL7R, KIF2A

Column: Table_5.xlsx-common_MФ-Genes
Caption: those macrophage states with a minimum of 30 DE genes between COPD and control (**Table S5**)  Click here for additional data file
Genes (193): PTMA, TPM4, ATP6V0B, CALR, HLA-DPB1, LCP1, SLC11A1, HLA-E, RPS25, SRGN, COX4I1, PLBD1, TKT, CCDC88A, GLUL, SDCBP, PLIN2, LAPTM5, PSAP, RPS8, RPS23, FTL, CD9, RPS29, C1QC, C1orf162, VIM, SERPINB1, RPS11, GPCPD1, MYL6, NUCLEOLIN, HNRNPA2B1, ACTR2, SERF2, FN1, MRC1, SNX2, RPL3, ANXA2, ALOX5AP, IFI27, CD164, RPS2, PFN1, TMBIM6, HLA-DQA1, HSP90AB1, GPX4, CYBB, EEF1A1, SEPTIN11, HNRNPK, TLN1, RPS20, PSMA7, VSIG4, HLA-DRB5, ACTB, RPL15, GLIPR2, CANX, MT-CO2, RHOA, PABPC1, LITAF, PLXDC2, RPL4, ACTR3, CXCL16, RPS9, TGOLN2, LRPAP1, RPL28, MT-ND2, GSTO1, AIF1, EIF1, CAPG, CAST, RPLP1, RPS13, CTSS, LRRFIP1, HADHA, PTTG1IP, VAMP8, ARHGDIB, ARPC2, MARCO, CNBP, GRB2, EEF2, MCEMP1, VASP, CSTB, MT-ND4L, HLA-A, RPS21, RACK1, RPS4X, IQGAP1, ACP5, S100A6, TXNIP, MT-CO1, RTN4, RAP1A, HNRNPU, HSP90B1, NDUFB2, APOC1, CST3, PDIA3, S100A4, JAML, HSP90AA1, RPL24, OLR1, RPS6, S100A10, DAB2, CDC42, EIF4G2, CYBA, HSPA5, UBB, CALM1, PECAM1, MTDH, ITGB1, RNF13, APLP2, RPL12, MT-ATP6, RPL19, SARAF, NCF2, MT-ND3, LMNA, CTSB, YWHAB, APOE, ACTG1, GSN, IFNGR1, SERPINA1, ENO1, FBP1, MT-ND4, CD63, S100A9, TMSB4X, CCL18, C11orf58, MSR1, DNAJA1, ANXA5, ZEB2, AHNAK, CD44, TYROBP, EML4, COX7C, CD46, LYZ, FABP4, LTA4H, LIPA, GPNMB, DDX5, HLA-DRB1, MT-CYB, CTSC, GPRIN3, YWHAE, ARPC5, IGSF6, B2M, RNF149, PKM, PTPRC, TPM3, CAP1, MT-CO3, RBPJ, CDC50A, ASAH1, SAMHD1, EZR, YBX1, NUPR1, CD74

Column: Table_5.xlsx-intermediate_MФ-Genes
Caption: those macrophage states with a minimum of 30 DE genes between COPD and control (**Table S5**)  Click here for additional data file
Genes (1040): OSTM1, PDIA4, OSTC, NARS1, ATP5IF1, FABP4, CLIC4, RPS9, ITGB2, RAB14, RTN3, EIF2S3, EXOC5, CD55, CAPZA2, ERBIN, FKBP1A, MIS18BP1, GRN, HNRNPR, VPS41, CD151, HLA-DPB1, CSNK1A1, DCAF7, COX7C, PECAM1, GPD1, NPC2, PLXDC2, SLTM, EIF4G1, HSP90AB1, OS9, PIK3R1, TPI1, CLEC7A, NEDD8, RAP1A, ROCK1, YWHAE, CD163, MOSPD2, EIF3D, HNRNPM, ID2, PKM, EVL, OCIAD1, CWC15, MRPL13, RPL5, SERINC1, PDCD4, MARCHF7, CD86, CLTC, TRAM1, ACTR2, UBC, ZMPSTE24, RBM47, UQCRB, STIP1, CLEC2B, MRPS34, SYF2, RPS11, HLA-DQB1, HPGD, APOE, NIN, SCPEP1, ENY2, RPS15A, SPAG9, PTMS, PCBP1, ANXA1, SPPL2A, SERF2, RPS25, TXN, RPL26, DMAC1, CD164, BPTF, CHMP2B, SQSTM1, OPN3, EIF3M, ALOX5, SPART, WNK1, SPN, SGMS2, GLG1, RALB, KIF5B, USP33, RSRP1, HIPK3, SNX2, CHLSN, RNF13, RPS18, RPS29, RNASET2, FKBP15, TLN1, RPL4, PAPOLA, RPL19, CAT, ARHGAP10, FN1, TMED10, GNAS, LIPA, ZNF638, RAB31, SENP6, SAP18, FAM120A, DRAP1, MS4A4A, PIAS1, DDX60L, PCOLCE2, RPS2, SLC25A24, SNRPD2, ACSL4, SORT1, YWHAB, ARF1, APPL1, N4BP2L2, BAZ2B, IPO7, ATP5F1A, VMP1, NDUFA13, CTSH, MAN1A1, IQGAP2, MGST1, B2M, IQGAP1, ASPH, TXNDC12, PLIN2, LMAN1, SLC25A5, SH3BP5, SEC62, VDAC1, ANXA11, NFE2L2, CREG1, SH3GLB1, APBB1IP, CD44, HERC5, MSN, ZC3H13, DNAJC13, SSR3, CERT1, CPM, LACTB, MCFD2, BRI3, NAA20, GOLIM4, USO1, TCEAL4, SLC8A1, LAMTOR2, DDX17, VSIG4, USP3, TPM4, TTC3, BZW1, ITPR2, PFDN2, MT-ND4L, SLCO2B1, DNAJA2, RRBP1, SCIMP, SYK, PLBD1, ACTN1, CD68, TCP1, SELENOF, NDUFA6, DDX6, DBI, SMIM14, FMNL2, CLEC12A, ZFP36L2, G3BP2, REEP3, NRDC, HEXA, ECH1, RPL3, STX7, LAMTOR5, CLINT1, RPL24, MARCHF1, ITSN2, TFRC, C11orf58, DMXL2, UQCR11, ALDOA, FEZ2, ANP32B, PPIP5K2, STK4, MRC1, DDX3X, CSTA, HSBP1, HLA-E, DUT, GRK3, VAPA, PSMD1, CMTM6, GLUL, UBL5, DNAJC7, LDHA, DOK2, MSR1, ANXA2, SRRM2, PPP4R3B, ZDHHC20, DICER1, TMOD3, IRAK3, CKLF, PSAP, UXS1, EHD4, EXOC1, ZFYVE16, TSLIG1, RASGEF1B, BLOC1S2, PPT1, SCAF11, PARVG, FNDC3B, GSN, NCF2, YBX1, ANXA4, BCAP31, SLA, TKT, REST, ARL6IP1, PRKAR1A, RESF1, RTF1, LYN, TUBA1B, LPL, CAST, MTDH, ACIN1, SLC25A3, CNTRL, UPP1, LAMP2, LTA4H, PSMD12, DIAPH1, WASF2, EIF5, GPR65, CEBPB, NOP10, KYNU, PTGES3, EIF3I, CTSB, NDUFB9, RPS3, RNH1, KPNB1, UBE2D3, SUB1, STK17B, SNX3, LSM3, NIPSNAP2, CYRIB, BAZ1B, SVIL, TYROBP, EIF1, HSPA4, EMP3, FTH1, POR, LNPEP, OSBPL11, COX7A2, BAZ1A, NDUFA5, CEP170, TMED9, DPYSL2, RPS3A, PRKDC, RPL35A, RAD23B, CFL1, ZFR, USP8, ZC3H15, CCDC47, VCP, HOOK3, DNAJC3, CBR1, MOB1A, RBPJ, SLC39A10, DHX36, FAM32A, AP3B1, XRCC5, TIPRL, LAMTOR1, MYH9, TRIR, ARHGAP18, XPO1, UGP2, ATP5ME, PHF3, TUT7, ATP6V0D1, GNS, CFLAR, COX4I1, HNRNPDL, HNRNPU, CTNNA1, COPA, RBM39, HMGN1, BNIP2, AP2M1, RAPGEF1, PPP1CC, HP1BP3, SNW1, PSMB6, CD9, YWHAH, ATP1B3, ZEB2, SLC16A3, SSR1, CYCS, KMT2E, ARCN1, PITPNB, C6orf62, SEC63, ALDH3A2, TSPO, ABI1, HSP90B1, PGD, LMAN2, MRPL20, RAD21, PRNP, EIF3H, RPL29, XRCC6, FCGRT, SOAT1, NDUFA1, GTF3A, CMPK1, ATP5F1B, CRBN, MAP4, SF3B6, PPP1CB, PSMD8, MAP7D1, C5AR1, IFNGR1, DNAJC10, PARP4, DBNL, SCCPDH, RPL30, GTF3C6, BROX, MYADM, MYO9B, HLA-DRB1, ROMO1, SLC11A1, LRP1, SARAF, RPL27, VPS35, MT-ND1, CTSL, PPP1R15A, TAOK1, CHCHD10, VPS26A, REL, RPL7A, CANX, CXCL16, TMEM167A, GNAI3, SAMHD1, RSL24D1, PTPN12, TGFBI, DPP7, PFN1, HNRNPA2B1, HSPA9, RTN4, OSTF1, MCL1, LMNA, CSDE1, GAPDH, MT-CO2, FCHO2, CD52, VRK2, ATP6V1A, PRP4K, PPP1R7, MBNL1, MFSD1, S100A11, ANKRD12, GGA2, PDCD6IP, HNRNPC, EIF5B, ABCG1, GLIPR2, USP25, SETX, WAPL, NUCB1, CAPZB, CCDC93, C19orf53, SPCS3, PHPT1, LGALS1, RPL14, CYFIP1, LCP1, NEMF, CASP1, TRIM14, LAMTOR4, RACK1, RBM3, VAMP8, MACF1, RHOA, CAPN2, DCP2, SET, MBD2, ERP29, EIF2AK1, GOLGA4, FAU, PABPC1, GNAI2, SMAP2, ATP5MF, SLC3A2, MT-ATP8, MPC1, RPL15, SMARCC1, SLAIN2, TMEM165, SLU7, CHMP2A, RNF149, TXNIP, SERBP1, NRP1, SCFD1, COPZ1, TLR4, SP100, IFI27, ACP5, EPRS1, TMED2, CTNNB1, PDIA6, PCM1, PDCD6, CHD4, ARPC5, RMDN3, DNAJC15, PARP14, ACTG1, MACROH2A1, RPL18, TFEC, HCK, SKIL, PSMD7, RPS14, FBP1, CDC50A, MYD88, COTL1, SLF2, SAR1A, UBA52, CCDC88A, SIRPA, HCLS1, LIMS1, GLIPR1, GPCPD1, MRPS18C, EIF2AK2, HLA-DMB, CAP1, ECHDC1, CD58, EEF2, HNMT, WSB1, ATP6AP1, UTP18, ASAH1, TARS1, IARS2, UBXN4, RPN2, SERINC3, SMCHD1, RAB8A, RNF181, UFM1, SH3BGRL, SSR4, GMFG, NDUFS4, SHOC2, CCNL1, FERMT3, PICALM, SETD3, QKI, MT-ND2, PAPSS1, NUPR1, NRBP1, IDH1, ATP5PD, VTI1B, LARP7, GNG5, BLOC1S1, NUFIP2, HSP90AA1, LST1, TMEM123, ETF1, VCAN, FUS, ME2, ARRDC4, CST3, EMILIN2, VPS29, HNRNPH1, EIF4G2, HMGB1, ADGRE5, RNF7, ESD, GPNMB, RPL13, COXFA4, TNFAIP8, ATP1A1, AKAP13, CD46, TIMM8B, PRPF38B, MBP, SEC11A, PSMD14, PTAFR, COLEC12, DNASE2, RSRC1, PYCARD, ZNF706, SLC31A2, ZNF106, TM9SF3, PPP1CA, MT-CO1, SON, TXNRD1, ATP5PF, SKP1, TMX1, TRPM7, GNPTG, CTSZ, CYBB, RMDN1, EML4, BID, RIOK3, USP14, TOMM7, YBX3, S100A10, SLC31A1, STAC, SEPTIN11, RECQL, ASAP1, CCT5, INHBA, CCT8, ERP44, RSL1D1, HADHB, SRSF3, RAB2A, HSPA5, RABEP1, NOL7, TALDO1, RPS17, RAB7A, SOD1, TMCO1, SERPINB1, USP9X, UFL1, GLO1, ATG3, MT-CYB, THEMIS2, CCT6A, TMBIM6, DNAJC8, RAB5IF, VIM, HK1, LITAF, MNDA, CBX3, CD63, FAM107B, CNBP, MT-ATP6, RPL27A, VPS13C, CAPG, MEF2A, CD14, ATP6V0B, SF3B1, PRPF40A, NDUFA11, ACADVL, HMGN3, HLA-DQA1, IGSF6, ALOX5AP, MR1, ACER3, PPP1R12A, COPB1, HVCN1, JTB, OLR1, RAC1, DYNC1H1, CNDP2, LAPTM4A, NIPBL, ADAM17, DEGS1, SUPT16H, SDCBP, IFIH1, HDLBP, AKAP9, BACH1, SERPING1, PCMTD1, SYAP1, SRSF5, RTF2, UBXN1, CHMP4B, SELENOS, EMC7, ARHGDIB, CITED2, SEL1L, TM9SF2, BTK, HMGB2, NCEH1, NCKAP1L, MYDGF, XRN2, CORO1C, FGFR1OP2, ENO1, KCTD12, FYTTD1, MAP1LC3B, PAK2, CCT3, HSD17B12, MT-ND4, TMSB4X, ACSL1, COPS9, EEF1A1, WASHC4, VPS36, COX6B1, RPL12, PCMT1, HSD17B11, GYPC, ANXA5, BNIP3L, IFIT3, CDC42BPB, JMJD1C, TGOLN2, SERPINA1, KRAS, MTPN, CALU, YY1, TMEM50A, EZR, FUCA1, MYL12B, TXNL1, ORMDL1, LYZ, LARS1, PSMA7, GPRIN3, SKAP2, RNF130, CHURC1, ACTR3, TTC1, PTP4A2, SRRM1, SEPTIN7, RPL35, C1orf162, ARHGAP30, GPBP1, AKR1A1, RAB11FIP1, NDUFB2, OGFRL1, NCOA4, FCER1G, FNBP1, RPS7, DDX5, ATP6AP2, IGF2R, MCEMP1, CD74, S100A9, DAB2, EIF3A, RPS4X, BSG, ATP6V1E1, PAFAH1B1, POMP, GALNT1, EIF2A, NDUFB7, GIMAP4, ARPC1B, COX5A, TRIP12, MDH1, RSU1, ACTB, CDC42, EMC10, SPI1, SMARCC2, TAX1BP1, ZNF217, ZFAND5, SCARB2, AQP9, RPS13, PTPN6, CHMP3, PTPRC, SSB, EFR3A, HBEGF, CIAO2B, THRAP3, ACAT1, HSPH1, IFNAR1, PPFIA1, GSTO1, JAK1, CLIP1, SERP1, SMARCA5, PTBP3, RPL6, GRB2, TAOK3, FLNA, ANP32A, TMEM160, EVI2A, AHNAK, CCDC90B, HMGN2, RNF168, YME1L1, KHDRBS1, TACC1, CALR, SNX1, EIF2S2, CDC37, MAPKAP1, GSAP, SRSF4, APMAP, ADAR, WBP11, HADHA, ATP6V1B2, PRDX1, CD81, PDK4, SRSF11, APOL6, ATP6V1F, TAPBP, GCHFR, JAML, BTG1, UQCRQ, RPL13A, GOLGB1, GRSF1, VASP, SKIC3, ATP5F1C, ITGB1, PCBP2, TYMP, AIF1, ALCAM, PNPLA6, PTTG1IP, SNX14, LRPAP1, FIG4, AGPS, UQCRH, MLEC, PAIP2, ARRB2, RAB10, TBC1D15, MT-ND5, DENND4C, NR3C1, PGK1, ABHD2, CYBA, UBE2K, H4C3, H3-3B, SH3BGRL3, LEPROTL1, ARPC2, YWHAG, BIN2, DST, DOCK8, PRRC2C, RASSF5, U2SURP, SNRPB2, SRP72, IMMT, FTL, GADD45GIP1, ADAM10, PSMD2, LY6E, GOLM1, COX6A1, OSBPL1A, CPVL, HLA-A, BCLAF1, C9orf78, TNFSF13, RAB8B, PSME2, KTN1, SPG21, LAMP1, ATP6V0E1, FOS, ARL8B, CLTA, BOD1L1, SYNCRIP, GHITM, CHD9, EVI2B, DOCK2, LAPTM5, MT-CO3, TMED5, SEC31A, SLFN11, SCP2, APLP2, SEC11C, RGCC, RPL37, HEXB, FFAR4, PILRA, RPLP2, HNRNPK, CYTH1, EID1, MYL6, CAPZA1, CAPRIN1, M6PR, SNX6, PBRM1, CUL2, COX14, NCOR1, RAB1A, IL13RA1, FLII, PTMA, EFHD2, CYP27A1, RPL39, APIP, COPB2, HLA-DRB5, PJA2, ATF6, USP15, TPM3, CSTB, LYST, PLAUR, LSM7, PDIA3, LEPROT, LPCAT2, MGST3, GDI2, ENSA, NPTN, DSTN, TERF2IP, NUCLEOLIN, TPR, CD53, UBQLN1, BAX, CDV3, LRPPRC, YWHAZ, NDUFB11, OSBPL8, LRRFIP1, P4HB, ACAA2, GSPT1, IL10RB, SELPLG, ISCU, TNFAIP2, ATP6V1D

Column: Table_5.xlsx-PPBP_MФ-Genes
Caption: those macrophage states with a minimum of 30 DE genes between COPD and control (**Table S5**)  Click here for additional data file
Genes (5): FBP1, MRC1, TMSB4X, B2M, CCL18
